Gene lists read by software from the paper's tables and supplementary files (Rummagene). Names were converted to human gene symbols, whatever the organism studied; row order is not kept.

Genes (21): CHD2, NFYB, STAT3, TBP, TAF7, MYBL2, KDM5B, SP1, EZH2, CEBPD, HMGN3, CCNT2, TAF1, MXI1, NFYA, IRF1, PHF8, MYC, POLR2A, SAP30, CHD1
Column: 12868_2018_413_MOESM1_ESM.xls-Table_S2-Unnamed_10
Caption: in APOE locus we excluded all genetic variants with allele frequency (MAF) less than **1**  Additional file 1: Table S1. 27 significant SNPs in the APOE region. Table S2. Transcription factor binding sites annotation related to SNPs analysed

Paper: PMC5998902
